Paper: PMC11883853
Source: Rummagene, which extracts columns of genes from supplementary tables. Genes are given as human symbols even where the study used another organism, and not in the table's order.

Column: JDE-52-400.nxml-TABLE_1-Disease_associated_gene
Genes (7): IL36RN AP1S3 BTN3A3 CARD14 MPO MEFV SERPINA3
